Gene lists read by software from the paper's tables and supplementary files (Rummagene). Names were converted to human gene symbols, whatever the organism studied; row order is not kept.

Genes (5): UBC, CKS2, KPNA2, ILF2, CCNB1
Column: ott-9-4569.nxml--ID
Caption: regulatory subunit 2 (CKS2). The top 20 hubs of GGI network are shown in **Table 6**  The top 20 hub genes of GGI networkPLK1PSMD14DDX39AZWTNTMCM3

Genes (5): CDC20, PTTG1, CDK2, BUB1B, CDK1
Column: ott-9-4569.nxml--ID_1
Caption: regulatory subunit 2 (CKS2). The top 20 hubs of GGI network are shown in **Table 6**  The top 20 hub genes of GGI networkPLK1PSMD14DDX39AZWTNTMCM3

Genes (5): CKS1B, UBE2S, DNMT1, H2AZ1, MCM6
Column: ott-9-4569.nxml--ID_2
Caption: regulatory subunit 2 (CKS2). The top 20 hubs of GGI network are shown in **Table 6**  The top 20 hub genes of GGI networkPLK1PSMD14DDX39AZWTNTMCM3

Paper: PMC4968868
